Source: Rummagene, which extracts columns of genes from supplementary tables. Genes are given as human symbols even where the study used another organism, and not in the table's order.

Genes (61): ADAMDEC1 ADIRF AGER AHNAK AIF1 AKR1B1 ATP6V0C C1QC CAPG CD163 CD52 CD81 CD83 CHIT1 CTSH CTSL CYBA DUSP1 FDX1 FHL1 FN1 FTL GBP1 GDF15 GPNMB GPX1 HBEGF HERPUD1 HIF1A ID2 IFI27 IFI27L2 IL1A IL1B LILRB5 LITAF LY86 MARCO MCL1 MNMIP1 MT2A NR4A1 PLA2G2D PLD3 PLEK PPP1R15A RDX RHOU RNF149 RPL15 RPS15A SAT1 SDC2 SELENOS SFTPC SOD2 TFRC TNF TSPO TXN VAMP5
Column: JMV-9999-0-s003.docx-0-GeneSymbol

Genes (215): A2M ACOT9 ACTB ACTG1 ADAM15 AKAP9 ANXA2 ANXA3 APLNR APOD AQP1 ARAP2 ARC ATF3 BTG2 C12orf57 C1R CA4 CASP1 CAV1 CCNL1 CD52 CDC42EP4 CDH5 CELF2 CEP85L CGGBP1 CHD9 CLDN5 CLEC1A CLEC3B CLU CNBP COL4A2 COMT COXFA4 CPE CREM CRIP2 CSNK2B CST3 CXCL10 CXCL11 CXCR4 DCTN3 DDX5 DGKZ DHRS7 DKK2 DNAJA1 DOCK9 DUSP1 DUSP5 EDN1 EDNRB EEF1G EFNB2 EGFL7 EGR1 EIF4G2 ELF1 EPAS1 ESAM FAM120A FAM135A FCN3 FDPS FN1 FOS FYB1 GBP1 GDI2 GIMAP4 GPBP1 GSN GZMB GZMH HBA2 HBB HEXIM1 HIPK2 HLA-DMA HLA-DRA HSPB1 HSPH1 HYAL2 ICAM2 ID1 ID2 IDO1 IER2 IFI27 IFI6 IGFBP4 IL18BP ILF3 IRF1 ITGA1 ITGB1 ITIH5 ITM2A ITM2B JAK2 JUN JUNB KDR KLF4 LARP4B LCP1 LTC4S LY6E MAPKAPK2 MARCKSL1 MCL1 MIDN MMRN1 MRPL51 MSMO1 MT-CO3 MT-ND2 MT-ND5 MT1X MT2A MX1 MYH9 MYL6 MYL9 NFKBIA NR1H2 NR3C1 NR4A1 NUCB1 PCF11 PECAM1 PFDN5 PMAIP1 PNRC1 POLR2B PRRC2C PSMA3 PSMA6 PSME1 PSME2 PTGDS PTGS2 RAD21 RALA RAMP3 RBBP6 RGS5 RIGI RNASE1 RPL15 RPL27 RPL30 RPL36A RPL37A RPL38 RPL39 RPL7 RPLP0 RPS13 RPS14 RPS18 RPS20 RPS21 RPS24 RPS3 RSBN1L RSRP1 RTN3 S100A10 S100A4 S100A6 SELENOH SELENOP SETD2 SFRP4 SH3BGRL3 SLC12A2 SLCO1B1 SLPI SMCHD1 SNRNP70 SON SOX4 SPOCK2 SPTBN1 SSBP4 STAT1 SYNE2 SYTL2 TAF7 TAP1 TCF4 TCIM TEK TGFB1 TIMP3 TM4SF1 TMSB10 TNFSF10 TOX2 TRIM22 TUBA1B TUBB TUBB2B UBE2S UGCG VCAM1 VIM VWF WARS1 XRN1 YTHDC1
Column: JMV-9999-0-s005.docx-0-GeneSymbol

Genes (134): ACTG1 AIF1 ALDH1A1 ANXA2 ANXA4 APOC1 APOC4 APOE ARF4 ATP5PF ATP6V0C ATXN10 CALM2 CALR CAPG CAVIN2 CCL18 CCN1 CD244 CD44 CD52 CD81 CD83 CEPT1 CERCAM CFD CHD4 CPNE3 CS CST6 CTSH CXCL8 CYP27A1 DEFB1 DERL1 DSTN EGR1 EMP3 EPAS1 ETFB FCER1G FCGRT FDX1 FGFBP1 FHOD1 FOS FRAS1 FUS GALNT3 GHITM GLIPR2 GLS GNG5 GOLGB1 GOLM1 GON4L GPBP1 GPM6A GPNMB GRAMD1A GSN GSTP1 GTF2I HBB HERC1 HEXB HLA-DMA HLA-DPB1 HLA-DRA HOPX HSPA5 IER2 IFI30 IGFBP7 IL1B INF2 ITLN1 ITM2B JUN JUNB KDELR1 KDM6B KRT7 LCP1 LGALS3BP LITAF MAPKAPK2 MECP2 MGST1 MRC1 MT-CO3 MXI1 MYL6 MYL9 NME1-NME2 PABPC4 PDCD4 PFDN5 PHIP PLAC8 PPP1R16A PRRC2C PTH1R RANBP2 RPS13 S100A4 S100A6 SEC62 SERP1 SERPING1 SERTAD3 SFTPC SH2B1 SH3BGRL3 SLC6A14 SLK SOX4 SPTSSA SRGN ST3GAL5 STX17 SUCO SULT1A3 SYBU TMCO1 TMEM176B TNFRSF12A TOR1AIP2 TRAM1 TXNDC17 TYROBP UBB VEGFA VIM
Column: JMV-9999-0-s002.docx-0-GeneSymbol

Paper: PMC9538852
